Source: Rummagene, which extracts columns of genes from supplementary tables. Genes are given as human symbols even where the study used another organism, and not in the table's order.

Genes (228): ABCF1, ACTN2, ADAMTS1, AGRN, AKIRIN2, AKT1, ALDH18A1, ALDH6A1, ANKLE2, AP2S1, AP3S1, APIP, APP, ARHGAP21, ATF2, ATP1A1, ATP2A2, ATP6V1E1, ATXN2, B2M, BCHE, BRD4, BRD9, C1GALT1C1, CAB39L, CAMTA1, CBFB, CBX1, CCDC73, CCT3, CDCA3, CDH13, CDH16, CDK2AP2, CDK5, CHKB, CKAP2, CKAP5, CLASP2, CLCN4, CMIP, COG1, COQ2, COQ4, COQ5, CPE, CREB3L2, CUL3, DARS1, DAZAP1, DBI, DCAF8, DCUN1D5, DDAH1, DDX10, DDX41, DDX50, DENND2B, DST, ECSIT, EDNRB, EGLN1, EID1, EPB41, ETF1, ETFB, EXOC7, EXT1, EZH2, EZR, FABP5, FAM3C, FBXO3, FER, FIBP, FKBP3, FNDC3B, FRG1, FXYD1, GAB1, GGNBP2, GLIPR2, GLO1, GNG11, GOLPH3, GOT2, GPC3, GPSM2, GRB10, GTF2E1, GTPBP4, HES1, HIGD1A, HNRNPR, HRAS, IER3, IFI30, IFITM2, IGF2, IGF2R, ITGAV, ITPA, IVD, JMJD1C, KANSL3, KHDRBS3, KIF13B, LAPTM4A, LCLAT1, LEO1, LGALS1, LHFPL6, LRPPRC, LY96, MAP2K1, MCM6, MCTS1, MFAP2, MMD, MPPED2, MRPL36, MRPS34, MT-ND1, MT-ND3, MT-ND4, MTF2, MTMR2, MYH9, NAA50, NEXN, NIPA2, NOL7, NUFIP2, OGT, PARM1, PCBD1, PCM1, PDXP, PERP, PFDN4, PGD, PIK3CA, PKP4, PLAGL1, PLD3, PLEKHA7, PNN, POLE, POPDC1, PPP3R1, PRKRA, PRPF8, PRPSAP1, PSAT1, PTPN2, RAB14, RAB24, RAB3IP, RBM10, RBM26, RFC1, RHEB, RPS12, RPS15A, RPS29, RRP1, RXRB, S1PR1, SCARB2, SCHIP1, SEC62, SEPTIN10, SERPINH1, SETD5, SFXN1, SGCE, SH3BGR, SIX5, SLC16A1, SLC16A10, SLC8A1, SMARCA4, SMC5, SNRNP27, SNRPA1, SOX6, SRSF2, SRSF5, SRSF6, SSB, STRADA, SVIP, TAF1B, TARDBP, TBCA, TBPL1, TECRL, TGFBR1, THOC2, THRA, TIAL1, TLN1, TM9SF2, TMEM100, TMTC1, TNNT2, TOP1, TPT1, TRAPPC6B, TRIP13, TRIT1, TSLIG1, TSPAN4, TSR1, TTC8, UBE2D1, UBR1, UBXN4, UCHL1, UGDH, UPF3B, VAMP4, VAPA, VEGFB, WDR75, WWTR1, YIPF2, ZFX
Column: 41419_2023_6296_MOESM7_ESM.xlsx-Jensen_down_E115-Unnamed_8
Caption: and potential disease associations of the DE transcripts, we performed enrichment analysis through EnrichR [**3**]  Suppl File 3

Genes (40): ATP2A2, B2M, CDKN1C, CHCHD10, CHCHD5, CNOT7, COXFA4, CUX1, ERCC4, ETFB, FDX2, IGF2, LARS2, LRPAP1, LTV1, MT-ATP6, MT-CO1, MT-ND3, MT-ND4, MT-ND4L, MT-ND6, MYH6, MYL2, NDUFA6, NDUFB5, PAFAH1B3, PIP5K1B, PITPNA, RBFOX2, RHOA, RPS15, RTN4, SLC3A2, SRSF5, TNFSF9, TNNI3, TSPAN6, UBQLN1, UTP3, YWHAE
Column: 41419_2023_6296_MOESM7_ESM.xlsx-Jensen_down_p0-Unnamed_8
Caption: and potential disease associations of the DE transcripts, we performed enrichment analysis through EnrichR [**3**]  Suppl File 3

Genes (192): AAAS, AAMP, AASDHPPT, ACD, ACTG1, ADK, ADO, AGPS, AKAP5, AKIRIN2, ALDOA, AMOTL1, ANKMY2, ANXA2, ARF4, ASAH1, ATOX1, ATP6AP1, BAG3, BLMH, BNIP3L, BZW1, C1GALT1C1, CALM1, CAPZB, CBX5, CCDC6, CCND1, CCT5, CCT7, CENPA, CKAP2L, CKB, CNBP, CNN1, COA8, COMMD9, COPS2, CPT2, CRELD2, CSRP1, CYB5R3, DAZAP2, DDX52, DNAJB1, DPM2, DRG2, DYNLT3, ECE1, EEF1A1, EGLN1, EIF2B1, EIF4E, EIF5, EIF6, EMP2, F11R, FABP5, FASTKD2, FHL2, FKBP1A, FKBP4, FOS, FXN, FXR1, GAPDH, GCSH, GLRX3, GNA11, GNAS, GOLT1B, GPX1, H2AX, HBS1L, HEXA, HIBCH, HMGB1, HMGCL, HNRNPA1, HSPA8, IDH1, IFT52, IMPA1, IQCB1, IST1, ITPA, KIF11, KXD1, LAGE3, LAMTOR5, LAP3, LEO1, LIMS1, LSM12, MAGED2, MAP3K1, MAPRE2, MCU, MMACHC, MPI, MYBPC3, NAA20, NECAP1, NFE2L2, NONO, NOP2, NPM1, NPY, NRBP1, NUCKS1, NUDCD3, NUDT2, NUDT5, ORC4, PARVA, PBK, PDK1, PGM3, PLS3, PNRC1, PPBP, PQBP1, PRDX5, PRDX6, PRKRA, PRMT7, PSAT1, PTMA, PTP4A2, PYCR3, RAB11B, RAB14, RAB18, RAN, RARS1, RBBP4, RDX, RELA, RHEB, RPA2, RPP21, RPS7, RRAGA, RWDD1, SAR1A, SAT1, SCHIP1, SDCBP, SEC13, SEPTIN11, SGTA, SLC25A11, SLC35A1, SLC44A1, SMAD2, SMARCB1, SNAPIN, SNX18, SOX11, SRM, STK38L, SUCLG1, SYNJ2BP, TFG, TGFBR3, THOC6, TIMCC, TMEM248, TNNI2, TOR1B, TPI1, TSG101, TSN, TSPAN4, TSPAN9, TUBA1C, TUBG1, TXNDC12, UBE2K, UBE2L3, UBL4A, UPF3B, UROD, UTP3, WASL, WDR43, XPNPEP1, YKT6, YWHAQ, ZBTB38, ZFPL1, ZWINT
Column: 41419_2023_6296_MOESM7_ESM.xlsx-Jensen_up_E95-Unnamed_8
Caption: and potential disease associations of the DE transcripts, we performed enrichment analysis through EnrichR [**3**]  Suppl File 3

Genes (72): AAMP, ACADVL, ACOT9, ACP6, AIP, ARPC1A, BCLAF1, CASP6, CASQ1, CAT, CCT5, CENPA, CMAS, COMMD9, CSRP1, CYB5R3, DCPS, DLST, DRG2, ERH, ETFDH, FGF13, FKBP4, FXN, GAPDH, GCSH, GNA11, GOLT1B, GPX4, GRINA, GSTZ1, HSDL1, KCNK3, LSM12, LYPLA1, MEIS1, MRPL40, MSMO1, MSRB2, NDRG2, NDUFV1, NECAP1, NFKBIA, NRM, NUDT2, OCIAD1, PALLD, PGRMC1, PLRG1, PMM2, PMPCB, POLDIP3, PPP4C, RPS23, RRAD, SEC13, SLC25A13, SPCS3, SRPK3, SUMO3, SYNJ2BP, TBX20, TCAP, TIMM13, TMEM126A, TNNI1, TTC1, TUBB4B, TUBG1, TWF1, ZBTB38, ZYX
Column: 41419_2023_6296_MOESM7_ESM.xlsx-Jensen_up_E115-Unnamed_8
Caption: and potential disease associations of the DE transcripts, we performed enrichment analysis through EnrichR [**3**]  Suppl File 3

Genes (173): ACTL6A, ACTN2, ADO, ADPRH, ADSL, AFAP1, AGPAT5, AHSA1, AIFM1, AIG1, AK1, AKR1B10, ALDH1B1, ALG14, ALYREF, ANKRD46, APEX1, ARL5A, ATF3, ATP2C1, ATP6V1D, BAG2, BCLAF1, BEX1, BLMH, BSG, BUB1B, CAT, CAV3, CBX5, CCT3, CCT7, CENPF, CHCHD10, CINP, CKAP2, CKAP2L, CKM, CLU, COMT, CPT1B, DDC, DDX3X, DES, DPM1, ECI2, EDN1, EFNA5, EFTUD2, EIF2D, EIF4G2, EIF4H, EIF5, ENO1, ESD, ETFA, ETFDH, FARS2, FGF13, FHL2, FKBP4, FUCA2, GALK1, GCSH, GET1, GOLT1B, GOT1, HADH, HERPUD2, HEY2, HNRNPA1, HSPB7, IDH1, IDH2, IFRD1, IMMT, IPO5, ITPA, JMJD6, KCNK3, KIF11, KLHL23, KLHL24, KLHL31, KPNA2, LDB3, LGMN, LMCD1, LRPAP1, LYRM4, MAGED1, MAPRE2, MAT2A, MCEE, MEIS1, METAP2, MFF, MLF1, MPI, MRPL14, MRPL40, MTAP, MYCN, NAA35, NNT, NRM, NUDT5, OCIAD1, ORC5, ORMDL1, PALLD, PARM1, PARP1, PCMT1, PDHB, PDK3, PDLIM5, PGRMC1, PHTF2, PKIG, PKM, PKP4, PLAAT3, PLRG1, POLR2I, PPA2, PPIP5K2, PPP2R5A, PPP2R5C, PRKAR1A, PRPS1, PSAT1, PTGDS, PYGM, RCHY1, RDM1, RHEB, RSL1D1, SCPEP1, SERBP1, SGTA, SKA2, SLC38A2, SLC5A3, SMARCB1, SNRPD3, SPC25, SPCS3, SRL, SRPK3, SSRP1, TACC3, TALDO1, TBC1D7, TBX20, TCP1, TMEM182, TMOD3, TMPO, TNNT1, TNNT2, TSPAN12, TUBB4B, UBE2L3, UCHL1, UNC45B, USE1, VRK1, ZBTB38, ZC3H11A, ZDHHC2, ZFYVE21, ZWINT
Column: 41419_2023_6296_MOESM7_ESM.xlsx-Jensen_up_E145-Unnamed_8
Caption: and potential disease associations of the DE transcripts, we performed enrichment analysis through EnrichR [**3**]  Suppl File 3

Genes (14): APIP, ART3, CCL2, CRYAB, EIF3M, FOS, MYEF2, PHPT1, PTMA, PTP4A2, PTTG1, SEC13, SEC61B, TNNT2
Column: 41419_2023_6296_MOESM7_ESM.xlsx-Jensen_up_p0-Unnamed_8
Caption: and potential disease associations of the DE transcripts, we performed enrichment analysis through EnrichR [**3**]  Suppl File 3

Genes (14): APIP, ATP6V1G1, BIRC5, BTG2, CCL2, CKS2, CRYAB, ELOC, FOS, PSMC5, PTTG1, SEC13, SEC61B, TNNT2
Column: 41419_2023_6296_MOESM7_ESM.xlsx-KEGG_up_p0-Unnamed_8
Caption: and potential disease associations of the DE transcripts, we performed enrichment analysis through EnrichR [**3**]  Suppl File 3

Paper: PMC10728149
